Paper: PMC9668746
Gene lists read by software from the paper's tables and supplementary files (Rummagene). Names were converted to human gene symbols, whatever the organism studied; row order is not kept.

Column: 41586_2022_5425_MOESM15_ESM.xlsx-extended_data_fig_4bc-ISS_id
Genes (24): SLC66A1, STUB1, KCNT1, CKAP5, FZD4, PLXNA2, DENND1A, RELA, TEKTL1, OXSM, PTEN, ATG13, TPTE, KIF14, DSEL, SF3B1, CREBBP, NOB1, PGAP6, ZNF468, ARHGEF28, LRP1B, AMZ1, EMILIN2

Column: 41586_2022_5425_MOESM7_ESM.xlsx-A_BaSISS_signal_summary-Unnamed_0
Caption: The median target-specific coverage across 300 mm2 of breast tissue was 13,000-fold (Supplementary Table **4**)  BaSISS and ISS performance metrics
Genes (31): ZNF468, AMZ1, LRP1B, PLXNA2, DENND1A, RPL37A, RELA, PTEN, TEKTL1, KCNT1, TPTE, ARHGEF28, ATG13, DSEL, EMILIN2, FGFR1, TP53, CACNB1, FZD4, OXSM, KIF14, COX19, ERBB2, SLC66A1, PLXNA1, NOB1, SF3B1, PGAP6, STUB1, CKAP5, CREBBP

Column: 41586_2022_5425_MOESM7_ESM.xlsx-B_BaSISS_target_coverage-gene
Caption: The median target-specific coverage across 300 mm2 of breast tissue was 13,000-fold (Supplementary Table **4**)  BaSISS and ISS performance metrics
Genes (30): PLXNA1, PGAP6, FZD4, DENND1A, STUB1, ARHGEF28, KCNT1, RPL37A, PLXNA2, COX19, ATG13, FGFR1, AMZ1, RELA, SLC66A1, TPTE, ZNF468, NOB1, CREBBP, LRP1B, KIF14, OXSM, EMILIN2, SF3B1, TP53, DSEL, TEKTL1, PTEN, ERBB2, CKAP5

Column: 41586_2022_5425_MOESM7_ESM.xlsx-E_ISS_panels_coverage-gene
Caption: The median target-specific coverage across 300 mm2 of breast tissue was 13,000-fold (Supplementary Table **4**)  BaSISS and ISS performance metrics
Genes (140): GSTM1, ARG2, ITGAX, ACTA2, CTNNB1, EPAS1, IL7R, CXCL14, CCNB1, MICA, INTS4, IL4, TNFRSF18, IDO1, GAPDH, FASLG, IL5, ALG8, KLRG1, CLDN3, IL10, PPM1D, PDCD1, MYBL2, CTSV, XBP1, FOXP3, SFRP1, TNFSF11, GZMB, BTLA, HAVCR2, ACTB, EZH2, VEGFA, CD83, IDO2, CD8B, VIM, MICB, CUX1, KRT8, MET, IFNG, GRB7, ZNF703, ARG1, CCND1, ERLIN2, CSF1R, CTLA4, CD68, KLF4, VAV1, FAP, CCL18, ID1, BRF2, RAD51, SOX9, RSF1, KRT5, KRT72, CD3D, NCR1, SOX2, VCAN, PTH2R, IL6, IL2RA, MMP11, EMSY, CD163, CDH1, EGFR, CD4, CCR7, CD14, CD274, FUT4, KLF2, MKI67, KLRK1, CA9, CD86, BRCA1, TDO2, RPS6KB1, ERBB2, CD8A, BIRC5, CLDN7, AURKA, VSIR, CDH2, RPLP0, RAD54L, EOMES, TNFRSF9, TFRC, HES1, LRP6, ENTPD1, NCAM1, PTPRC, PAK1, ALDH1A1, ZEB1, BAG1, PDGFRA, CLDN4, CXCL12, ICOS, SCUBE2, CXCL8, FCGR3A, TGFB3, KRT14, CD34, COL3A1, APPBP2, NANOG, KRT7, MS4A1, TBX21, ITGAM, TGFB1, IL2, CD80, HEY1, TWIST1, PDGFRB, CD24, TNFRSF4, NOTCH1, GATA3, SNAI1, BRCA2, LAG3, BCL2

Column: 41586_2022_5425_MOESM4_ESM.xlsx-A_BaSISS_design_P1-Unnamed_1
Caption: bulk WGS and z-stacked sections for in-tissue spatial clone mapping and spatial phenotyping (Fig. **1**)  Padlock probe designs and BaSISS genotype matrices
Genes (25): ZNF468, TEKTL1, PTEN, EMILIN2, RELA, KCNT1, CKAP5, SF3B1, AP3B2, PLXNA2, KIF14, ATG13, FZD4, FGFR1, NOB1, LRP1B, DSEL, SLC66A1, ARHGEF28, PGAP6, CREBBP, AMZ1, OXSM, STUB1, DENND1A

Column: 41586_2022_5425_MOESM4_ESM.xlsx-B_BaSISS_design_P2-Unnamed_6
Caption: bulk WGS and z-stacked sections for in-tissue spatial clone mapping and spatial phenotyping (Fig. **1**)  Padlock probe designs and BaSISS genotype matrices
Genes (9): PLXNA1, TP53, CDK6, COX19, ACTB, RPL37A, PID1, CACNB1, ERBB2

Column: 41586_2022_5425_MOESM4_ESM.xlsx-C_ISS_immune_panel_design-Unnamed_1
Caption: bulk WGS and z-stacked sections for in-tissue spatial clone mapping and spatial phenotyping (Fig. **1**)  Padlock probe designs and BaSISS genotype matrices
Genes (58): FOXP3, CD83, IDO1, TNFRSF18, IL10, ITGAM, CD86, TNFRSF4, VSIR, CA9, PDCD1, FUT4, IL5, MICA, HAVCR2, NCR1, FAP, MICB, GZMB, BTLA, CD163, ENTPD1, PTPRC, ARG2, CCR7, MS4A1, TDO2, IL2RA, CSF1R, ICOS, KLRK1, ITGAX, EOMES, LAG3, FASLG, CD34, TBX21, IL2, IL4, CTLA4, TGFB1, CD68, CD3D, ARG1, TNFRSF9, FCGR3A, CD8A, CD4, CD8B, MKI67, CD274, NCAM1, CD14, IDO2, CXCL8, CD80, IFNG, IL7R

Column: 41586_2022_5425_MOESM4_ESM.xlsx-C_ISS_immune_panel_design-Unnamed_2
Caption: bulk WGS and z-stacked sections for in-tissue spatial clone mapping and spatial phenotyping (Fig. **1**)  Padlock probe designs and BaSISS genotype matrices
Genes (62): HLA-DQB1, CD14, LAG3, MKI67, IFNG, ITGAX, TNFRSF4, CD8B, CD8A, HAVCR2, TNFRSF18, CD68, CXCL8, EOMES, MS4A1, CA9, CD83, IDO2, CD3D, FOXP3, FAP, MICA, CSF1R, FASLG, PTPRC, CTLA4, PRF1, IDO1, BTLA, GZMB, ARG2, ARG1, TGFB1, FCGR3A, TDO2, CD274, MICB, ENTPD1, NCAM1, PDCD1, KLRK1, NOS1, CD163, CD34, IL2RA, IL5, FUT4, IL10, TBX21, KLRG1, IL7R, CD80, TNFRSF9, VSIR, IL4, IL2, CD4, CCR7, NCR1, ITGAM, ICOS, CD86

Column: 41586_2022_5425_MOESM4_ESM.xlsx-C_ISS_immune_panel_design-Unnamed_3
Caption: bulk WGS and z-stacked sections for in-tissue spatial clone mapping and spatial phenotyping (Fig. **1**)  Padlock probe designs and BaSISS genotype matrices
Genes (60): FCGR3A, CD3D, IL5, ICOS, MKI67, ITGAM, IDO2, GZMB, IL4, IL2RA, CD86, CXCL8, CD80, ITGAX, TBX21, CA9, CCR7, TNFRSF9, ARG2, IL7R, IL10, IDO1, CD163, TDO2, CD8B, IL2, LAG3, PRF1, ENTPD1, FUT4, TNFRSF18, CD68, EOMES, CSF1R, KLRK1, NCR1, HAVCR2, TGFB1, NOS1, FOXP3, PTPRC, VSIR, PDCD1, CD4, BTLA, ARG1, CD83, MICB, NCAM1, IFNG, HLA-DQB1, KLRG1, CD14, CD34, FASLG, FAP, CD8A, MICA, TNFRSF4, CTLA4

Column: 41586_2022_5425_MOESM4_ESM.xlsx-C_ISS_immune_panel_design-Unnamed_4
Caption: bulk WGS and z-stacked sections for in-tissue spatial clone mapping and spatial phenotyping (Fig. **1**)  Padlock probe designs and BaSISS genotype matrices
Genes (63): ARG2, IL7R, CD14, KLRK1, MICB, TGFB1, NOS1, IL2RA, CD86, CD80, EOMES, CD274, IL4, FAP, ITGAM, IDO2, CTLA4, FASLG, CD34, LAG3, CXCL8, NCAM1, CD68, MKI67, GZMB, FCGR3A, IL5, HLA-DQB1, CSF1R, NCR1, IDO1, CCR7, CD4, CD83, TBX21, CD163, FUT4, CA9, CD3D, BTLA, ARG1, ENTPD1, TDO2, CD8B, ICOS, RPL34, ITGAX, MS4A1, VSIR, HAVCR2, IL2, PDCD1, KLRG1, IFNG, CD8A, IL10, TNFRSF18, PRF1, FOXP3, TNFRSF9, CPE, TNFRSF4, PTPRC

Column: 41586_2022_5425_MOESM4_ESM.xlsx-D_ISS_expression_panel_design-ISS_Target_name
Caption: bulk WGS and z-stacked sections for in-tissue spatial clone mapping and spatial phenotyping (Fig. **1**)  Padlock probe designs and BaSISS genotype matrices
Genes (84): CD24, SNAI1, BIRC5, CDH2, EZH2, RAD51, ERLIN2, GAPDH, TNFSF11, CXCL14, APPBP2, RPS6KB1, VCAN, GATA3, IL6, RSF1, EPAS1, SOX2, GSTM1, KRT7, INTS4, RAD54L, XBP1, HEY1, KRT14, ACTA2, EMSY, BRCA2, TWIST1, BRF2, RPLP0, PPM1D, EGFR, CDH1, POU5F1, KLF4, VEGFA, SCUBE2, ALDH1A1, AURKA, PDGFRA, KRT8, GRB7, CLDN3, VAV1, CCND1, KRT5, ERBB2, SFRP1, NANOG, ZEB1, ID1, COL3A1, CLDN4, SOX9, CUX1, PTH2R, MMP11, TGFB3, CTSV, VIM, ALG8, NOTCH1, KRT72, PDGFRB, PAK1, BRCA1, ACTB, BCL2, CLDN7, CD163, HES1, CCL18, CXCL12, CD68, MET, LRP6, CCNB1, ZNF703, KLF2, CTNNB1, TFRC, BAG1, MYBL2

Column: 41586_2022_5425_MOESM4_ESM.xlsx-D_ISS_expression_panel_design-Gene_symbol
Caption: bulk WGS and z-stacked sections for in-tissue spatial clone mapping and spatial phenotyping (Fig. **1**)  Padlock probe designs and BaSISS genotype matrices
Genes (87): CXCL14, PAK1, CXCL12, TNF, EGFR, ACTA2, CCNB1, CLDN7, GUSB, GATA3, TGFB3, XBP1, LRP6, TWIST1, BRCA2, RPLP0, EPAS1, VCAN, HEY1, POU5F1, SOX2, KRT7, CD68, KRT8, MKI67, MYBL2, MMP11, KLF2, CUX1, GSTM1, ALDH1A1, PTH2R, CCL18, ACTB, CTNNB1, APPBP2, SFRP1, NOTCH1, RSF1, TFRC, CLDN3, IL6, RAD51, BRF2, MET, COL3A1, RPS6KB1, PGR, BCL2, EZH2, CCND1, GRB7, ZNF703, CD163, VEGFA, NANOG, ESR1, VAV1, ZEB1, ALG8, HES1, KRT14, VIM, PPM1D, CD24, PDGFRB, RAD54L, CLDN4, TNFSF11, EMSY, PDGFRA, SNAI1, KRT5, ERLIN2, BAG1, SOX9, AURKA, CDH1, ID1, ERBB2, GAPDH, CTSV, BRCA1, SCUBE2, KLF4, CDH2, INTS4

Column: 41586_2022_5425_MOESM4_ESM.xlsx-D_ISS_expression_panel_design-Ensembl_ID
Caption: bulk WGS and z-stacked sections for in-tissue spatial clone mapping and spatial phenotyping (Fig. **1**)  Padlock probe designs and BaSISS genotype matrices
Genes (89): AURKA, PPM1D, ERLIN2, LRP6, RAD51, RPLP0, EPAS1, CD68, BRCA1, CCNB1, APPBP2, ESR1, KRT8, ZNF703, CTNNB1, BCL11A, GAPDH, PGR, SOX2, GUSB, TWIST1, CCND1, HES1, COL3A1, KRT7, CLDN4, CUX1, ACTA2, NANOG, TNFSF11, ALG8, VAV1, PAK1, VIM, RAD54L, VEGFA, CCL18, POU5F1, GATA3, ACTB, BIRC5, SCUBE2, CXCL14, MET, TFRC, MKI67, KLF4, INTS4, RSF1, NOTCH1, MMP11, PTH2R, EZH2, SOX9, EGFR, ID1, PDGFRA, SFRP1, KRT5, KLF2, PDGFRB, XBP1, GRB7, CDH1, EPCAM, RPS6KB1, ZEB1, ERBB2, BRCA2, CLDN7, CD163, EMSY, HEY1, CLDN3, KRT14, TGFB3, BRF2, BAG1, BCL2, SNAI1, CXCL12, CDH2, VCAN, CD24, IL6, GSTM1, MYBL2, CTSV, ALDH1A1

Column: 41586_2022_5425_MOESM16_ESM.xlsx-extended_data_fig_5f-gene; 41586_2022_5425_MOESM19_ESM.xlsx-extended_data_fig_8a-gene; 41586_2022_5425_MOESM17_ESM.xlsx-extended_data_fig_6d-gene
Genes (83): ID1, CXCL14, TWIST1, BIRC5, RAD54L, CCND1, CDH2, SCUBE2, KRT72, CCNB1, AURKA, ZEB1, SOX9, ACTA2, BCL2, GSTM1, BAG1, EMSY, CLDN3, VCAN, CLDN7, GAPDH, VIM, LRP6, BRCA2, TNFSF11, INTS4, PDGFRB, MYBL2, BRF2, HEY1, EPAS1, APPBP2, CD163, XBP1, CTSV, PAK1, MET, NOTCH1, KLF4, KRT7, COL3A1, MMP11, CDH1, KLF2, PTH2R, TGFB3, ERLIN2, NANOG, VEGFA, KRT5, SOX2, ERBB2, RAD51, HES1, CTNNB1, CCL18, ALG8, KRT14, BRCA1, PPM1D, RSF1, PDGFRA, RPS6KB1, GRB7, CD24, TFRC, RPLP0, ACTB, VAV1, IL6, CD68, CUX1, KRT8, ZNF703, GATA3, EZH2, SNAI1, CLDN4, ALDH1A1, CXCL12, SFRP1, EGFR

Column: 41586_2022_5425_MOESM13_ESM.xlsx-extended_data_fig_2a-ensid
Genes (119): MS4A1, RPLP0, KLRG1, VCAN, LRP6, ITGAM, PPM1D, ARG2, ACTA2, TDO2, RAD54L, CD80, IL7R, CLDN7, IL10, EGFR, EPAS1, BTLA, EZH2, FAP, VSIR, NCAM1, IFNG, IL4, TNFRSF4, ZNF703, HAVCR2, PAK1, ICOS, MKI67, VIM, CD8A, RPS6KB1, GRB7, RSF1, MICA, LAG3, ALG8, BIRC5, CTLA4, ID1, EOMES, BRCA1, TFRC, CA9, GZMB, BAG1, BCL2, PDGFRB, BRF2, NCR1, KRT5, CUX1, IDO2, MICB, BRCA2, PDGFRA, HES1, FASLG, ACTB, KRT8, NOTCH1, CCNB1, KLF4, CD83, CDH1, TNFRSF18, IDO1, INTS4, FOXP3, VAV1, ARG1, CCR7, GSTM1, KRT7, PDCD1, SFRP1, GATA3, GAPDH, TGFB3, CD8B, CD4, CCND1, SOX9, NANOG, KLF2, CD86, TNFRSF9, SOX2, ENTPD1, CD3D, COL3A1, CDH2, CLDN4, ERLIN2, CSF1R, HEY1, TBX21, VEGFA, CLDN3, KRT14, ITGAX, FCGR3A, SCUBE2, CXCL12, ZEB1, CD34, FUT4, MET, CXCL14, CD163, RAD51, MMP11, CD14, APPBP2, XBP1, IL2RA, TGFB1, MYBL2

Column: 41586_2022_5425_MOESM13_ESM.xlsx-extended_data_fig_2a-gene
Genes (120): MS4A1, CLDN4, CUX1, IDO2, ARG1, CD8A, ITGAM, NANOG, RAD51, SOX2, NCAM1, HAVCR2, KRT14, MKI67, EGFR, BRCA1, SFRP1, RSF1, HEY1, TDO2, KLF4, FASLG, RPLP0, BAG1, ACTA2, KRT7, CCNB1, VCAN, GAPDH, CLDN7, LAG3, MICA, ZEB1, FOXP3, CD3D, EPAS1, ICOS, ID1, VEGFA, MICB, BRF2, CD83, SCUBE2, RAD54L, ARG2, ACTB, CDH1, CA9, BIRC5, CTLA4, NCR1, ENTPD1, ALG8, CDH2, MET, APPBP2, VSIR, GATA3, PDGFRB, CD34, RPS6KB1, TNFRSF4, VIM, NOTCH1, KLRG1, BTLA, IDO1, TBX21, MYBL2, KLF2, IL7R, TNFRSF9, GSTM1, KRT5, COL3A1, EOMES, CD80, XBP1, EZH2, GZMB, IL10, TGFB3, IL4, TGFB1, KRT8, PDGFRA, ZNF703, BCL2, CXCL14, GRB7, MMP11, CCR7, CD14, LRP6, INTS4, BRCA2, PPM1D, CD163, TFRC, PDCD1, CLDN3, CD86, SOX9, ERLIN2, CD4, CXCL12, IFNG, FAP, CD8B, PAK1, FUT4, HES1, ITGAX, CSF1R, CCL18, TNFRSF18, CCND1, FCGR3A, VAV1, IL2RA

Column: 41586_2022_5425_MOESM8_ESM.xlsx-a_LCM_validation_P1-Gene; 41586_2022_5425_MOESM8_ESM.xlsx-b_cluster_assignments-Gene; 41586_2022_5425_MOESM6_ESM.xlsx-B_P1_BaSISS_targets_WGS-Gene
Caption: were in highly accurate agreement with LCM–WGS validation data (Fig. 2c,g and Supplementary Table **5**)  LCM WGS validation data
Genes (24): STUB1, KCNT1, ZNF468, SLC66A1, DENND1A, FZD4, RELA, ATG13, CKAP5, KIF14, CREBBP, DSEL, EMILIN2, OXSM, SF3B1, PLXNA2, AP3B2, AMZ1, NOB1, LRP1B, PTEN, PGAP6, ARHGEF28, TEKTL1

Column: 41586_2022_5425_MOESM19_ESM.xlsx-extended_data_fig_8b-Column1
Genes (32): ERBB2, CCND1, BRF2, MET, EPAS1, PAK1, ACTB, KRT7, RPS6KB1, CDH1, CXCL14, KRT8, APPBP2, GAPDH, NANOG, ZEB1, XBP1, SOX9, RSF1, VIM, ERLIN2, SFRP1, BCL2, TFRC, ZNF703, GSTM1, CCNB1, CLDN3, BAG1, CLDN4, CD24, KLF2

Column: 41586_2022_5425_MOESM12_ESM.xlsx-fig_5e-gene; 41586_2022_5425_MOESM12_ESM.xlsx-fig_5f-gene
Genes (59): VSIR, CSF1R, FCGR3A, CD8A, FASLG, CD34, TBX21, ARG1, CD68, PDCD1, CD4, FUT4, NCAM1, MS4A1, HAVCR2, KLRG1, TNFRSF18, TNFRSF4, EOMES, MKI67, TNFRSF9, IL2RA, BTLA, CA9, ITGAX, CD274, CD163, CD3D, ICOS, IL7R, LAG3, IFNG, IL4, TDO2, TGFB1, CD86, PTPRC, CCR7, IL5, KLRK1, CD14, CD8B, FAP, IDO1, IL2, MICA, CD80, CTLA4, NCR1, CD83, ARG2, MICB, IL10, FOXP3, ITGAM, GZMB, CXCL8, IDO2, ENTPD1

Column: 41586_2022_5425_MOESM14_ESM.xlsx-extended_data_fig_3d_left-mut1; 41586_2022_5425_MOESM14_ESM.xlsx-extended_data_fig_3d_right-Column1
Genes (5): DENND1A, ATG13, LRP1B, CKAP5, FGFR1

Column: 41586_2022_5425_MOESM6_ESM.xlsx-D_P2_BaSISS_targets_WGS-Gene; 41586_2022_5425_MOESM6_ESM.xlsx-F_P2_BaSISS_targets_RNAseq-Gene
Caption: six phylogenetic tree branches, and these were present at different levels across the three samples**3**  Bulk WGS data; BaSISS panel mutations, clusters and signatures
Genes (5): ERBB2, COX19, PLXNA1, RPL37A, TP53
